Source: Rummagene, which extracts columns of genes from supplementary tables. Genes are given as human symbols even where the study used another organism, and not in the table's order.

Genes (51): ABCC4, ACP3, ALDH1B1, ASNS, BAX, CARS1, CBR3, CCND1, CCNG1, CDH1, CDKN1A, CKAP2, CSAD, EDA2R, EMP2, ENDOG, EXOC4, FKBP11, GADD45G, GAS6, GPNMB, GSTA1, GSTM3, HSD17B6, HTATIP2, IGFBP2, LPL, LSM4, MDM2, MGAT5, MYBL1, NCKIPSD, NIPSNAP2, NQO1, NRG1, PHLDA3, PLAGL1, PLK2, PLXNA2, POU2AF1, PSRC1, S100A11, SCARA3, SLC1A4, TFF3, TMEM43, TNFRSF10B, TUBA8, TUBB2A, VTCN1, ZMAT3
Column: NIHMS1569856-supplement-2.xlsx-Table_S7-Table_S7_Homologous_gene_sets
Caption: PCR was performed as described previously [9]. Oligonucleotides for the primers are described in **Table S1**

Genes (56): AKAP12, ANGPTL4, AQP8, ARC, ARID5B, ATF3, BAG3, CCL2, CD207, CIDEC, CREB3L2, CSRP3, CXCL1, DCT, DNAJB1, DNAJB4, DNAJB9, DUSP4, DUSP5, DUSP6, EGR1, EGR2, ETS2, EXTL1, FOS, FOSB, GADD45A, GNAI1, HERPUD1, HSPA5, HSPH1, IER2, INHBB, JUN, JUNB, LMTK1, LPIN1, MAFF, NR0B2, NR4A1, P4HA1, PFKFB3, RGS16, SDC4, SENP3, SLC15A2, SLC16A10, SLC25A30, SPRY4, STEAP4, TNFAIP6, TPM2, TRIB1, TSC22D3, ZBTB16, ZFP36
Column: NIHMS1569856-supplement-2.xlsx-Table_S7-Unnamed_1
Caption: PCR was performed as described previously [9]. Oligonucleotides for the primers are described in **Table S1**

Genes (7): ANGPTL4, CIDEC, DIO1, LMTK1, NR4A1, SERPINA4, SLC25A30
Column: NIHMS1569856-supplement-2.xlsx-Table_S7-Unnamed_2
Caption: PCR was performed as described previously [9]. Oligonucleotides for the primers are described in **Table S1**

Genes (20): ALDH1B1, ATF7IP, CDH1, CDKN1A, CYP2A13, GADD45G, GAS6, GPNMB, GSTA1, GSTP1, LPL, LSM4, NIPSNAP2, PHLDA3, PIERCE1, PLAGL1, POU2AF1, SULT2A1, TFF3, ZNF235
Column: NIHMS1569856-supplement-2.xlsx-Table_S7-Unnamed_3
Caption: PCR was performed as described previously [9]. Oligonucleotides for the primers are described in **Table S1**

Paper: PMC7210077
